Paper: PMC7710766
Source: Rummagene, which extracts columns of genes from supplementary tables. Genes are given as human symbols even where the study used another organism, and not in the table's order.

Column: 41467_2020_19962_MOESM4_ESM.xlsx-ChIP-Atlas-Antigen; 41467_2020_19962_MOESM9_ESM.xlsx-ChIP-Atlas-Antigen
Caption: genome is in a CNE element previously called from comparative genomics sequence analysis2–5 (Fig. **1**)  Supplementary Data 1
Genes (785): SMAD4, ATF3, ERCC3, H1-0, TAF2, HDAC8, TTF2, CEBPE, EBF1, NCOR1, IRF1, THAP1, SCML2, WDHD1, ARNT2, ESRRA, PBXIP1, MECP2, PIAS4, SLBP, BBX, NOS2, CHD8, ZNF581, RING1, JAZF1, RFX2, MAFK, JUN, ARID1B, ERCC8, PPARGC1A, POLR3G, GLI2, PITX3, ZNF486, INTS11, BRF1, CCND2, MBD4, RUNX1, NR3C1, MAFF, WRN, CIITA, SRPK2, HOXA13, HOXB6, YAP1, ALKBH3, CLOCK, NR2F1, VRK1, ZSCAN5A, NR1I2, NR4A2, PAX5, TCF3, ZBTB33, NCOR2, CTNNB1, SMARCC1, GATA3, HEY1, LHX5, SMARCB1, ATF7IP, ID4, DEK, LHX4, SOX17, NR1H4, MYB, KAT2B, ARID3B, MEIS1, BDP1, GTF3C1, TBL1Y, FOXP2, LHX2, H1-6, TCFL5, BACH1, SMC3, HOXD11, NR3C2, MORC2, BCLAF1, ELK1, INTS3, MYBL1, BRD3, CD74, BARX1, MIF, BMI1, ZC3H8, HOXB1, PRMT5, PSMD1, F2RL1, PARP1, KDM4C, H3-3B, ELK4, HNF1A, BACH2, BACC1, TERF2, SGF29, ATF6, KAT8, ING2, ELK3, CBX4, NFAT5, NANOG, ETS1, TBP, CHD4, FGFR1, FOXR2, L3MBTL2, EZH1, ASH1L, POLR2B, BATF, CBX6, HNF1B, NFYC, TFAP4, ZNF143, ASF1A, DNMT3B, MYOD1, AHCTF1, SPDEF, POU3F2, HECTD1, ETV5, PML, HIRA, UBP1, NR1H3, IRX2, CDX1, TCF4, AR, ZBTB24, LHX6, SETX, FOXQ1, ORC1, KLF13, CTCFL, KDM1A, BRD2, ZNF644, SP2, FOXO1, RUNX1T1, GTF2F1, POLR3GL, SIRT6, SIX5, PGR, POLR3A, SETD1A, FUS, BCOR, BRD4, SSRP1, CENPA, MAPK1, FANCD2, LDB1, POU2AF1, LMNA, RFX7, KDM6B, GRHL3, PALB2, NRF1, FOXF2, POU2F2, MYF6, MLLT1, HDAC6, HOXB4, FERD3L, NR5A2, UBTF, DOT1L, HIVEP3, ZNF711, HOXD1, DICER1, USP7, TCF7L2, CREBBP, EP400, USF2, NEUROD1, PRDM4, IRF3, DYRK1A, KLF6, ZFP42, HNRNPL, PIAS1, HOXA11, VEZF1, JUND, SUPT5H, GATA2, STAT4, JMJD6, INO80, MAF, TOP1, CSNK2A1, GZF1, IRF5, TP53, MEF2B, RLF, E2F6, BRD9, PBX1, CBX5, ZNF516, AFF1, SNAPC1, NFKB2, THAP11, NCAPG, RUNX2, SMAD2, STAT3, TRIM28, FOSB, ZNF274, GRHL2, POU5F1, BRD7, SMARCA4, CTCF, WRNIP1, PCGF2, CHD7, BHLHE40, GMEB2, JUNB, ICE2, SRCAP, SALL4, BRD1, H3Y1, PSMB5, ELL, USF1, SPI1, MAFB, ZNF165, LMO1, NCOA1, TCF21, NCOA3, FOXA1, FOXP1, BMAL2, ELF2, WDR5, CDC5L, ID3, NFKBIA, SMAD5, EZH2, TBX21, IRF4, E2F3, IRF9, HOXC11, LMTK3, PHF2, METTL14, KLF15, TFAM, ZNF532, GPS2, ASH2L, SUPT20H, MIXL1, RFX5, PDX1, NFATC1, CNOT3, SNAPC5, HEYL, HDAC4, CBFB, PRKDC, RBBP5, DNMT3A, NKX2-1, BCL11A, STAT5A, CXXC1, TLX1, MCM3, TFAP2C, ILF3, EED, POLR2M, AGO2, TOE1, TAF3, TET3, ZSCAN5B, PPARA, GABPA, KDM3B, TP73, PAX8, ZNF384, SOX9, HDAC1, PHOX2B, GATAD1, WIZ, H1-2, HESX1, SFMBT1, HOXD13, SVIL, MED12, LEO1, HOXA6, HOXC5, SPIN1, HIF1A, BCL6, SNAPC2, HOXC13, NKX2-8, SUMO2, KLF1, RAG2, KLF11, TFCP2, EP300, PHF6, MBD3L2, NFKB1, CDX2, POLR2A, MBD3, GATA6, MAML3, UBE2I, SIRT3, PCGF5, KAT7, RPA2, ZBTB7A, BCL3, ZBTB16, SIN3A, HMBOX1, SOX10, EGR1, HEXIM1, KDM2B, MEF2A, YY1, RAD21, NFIC, DDIT3, FOXC1, ASXL1, POLR3D, DAXX, MXD3, HES4, CARM1, CAMTA1, ESR2, NR1H2, NCAPG2, ORC2, KDM4A, CEBPA, HOXD9, SUMO1, ESR1, MTA2, REST, BMAL1, NHLH1, HOXC9, CBX8, IRX5, KMT2A, ID1, BPTF, IRF2, DMRT2, ERCC6, HES5, NR5A1, E2F2, CBX2, CDK8, RXRA, CHD2, TBL1XR1, SMC1A, TSHZ1, ETV4, CREB3L1, KDM5B, LMO2, METTL3, STAT1, APOBEC3B, HOXA9, YBX1, HCFC1, MTF1, ZNF263, NEUROD2, DMC1, HNF4G, ICE1, IRF8, SUZ12, EHMT2, ATRX, SMARCA2, CSTF3, H1-5, RBL1, RAG1, BHLHE41, LYL1, ING5, AHRR, ARRB1, MITF, KDM5A, GFI1B, MYCN, STAG2, ZNF83, ZNF280D, CCNT2, NELFE, GREB1, LRIF1, GRHL1, HOXC8, SNAPC4, KLF5, SMCHD1, TAF15, PBX4, APC, PAX6, KMT2D, ARID3A, KAT2A, OVOL2, EGR2, NFIB, RELA, MAFG, TP63, MBD2, RELB, FXR2, TRRAP, IKZF5, PGBD5, ZZZ3, HIC2, MYH11, TFAP2A, MAX, ELF4, ADNP2, NOTCH1, CDK9, STAT5B, ZNF12, TAF7, TOP2B, EPCAM, NFYA, STAT6, RLN2, HOXB8, ZFHX4, PLAG1, NCAPH2, ZC3H11A, NR4A1, TLE3, XRCC4, FOXM1, TCF7L1, NPAT, ZNF92, FOSL1, TERF1, YY2, NR2C2, TAF1, NME2, TRIM25, ELF3, NFE2, ARID2, RAD51, NKX2-5, CEBPZ, MSC, STAG1, SREBF2, HOXB13, MEPCE, EWSR1, SP4, ID2, L3MBTL3, FOXA2, SFPQ, DRAP1, OTX2, ZMIZ1, CBX1, RCOR1, ETV1, PRKCQ, KDM3A, CREB1, LRWD1, HMGN1, CTBP2, CDC73, EPAS1, MYBL2, HAND1, LCOR, HES7, RBPJ, GATA4, SMARCC2, GTF2B, DCP1A, H2BC21, SNAI2, HOXD4, PRAME, GATA1, CDK7, KMT2C, PARK7, PBX3, NUP98, PCGF1, EPOP, ZBTB48, FOXD3, CTR9, STAT2, MYNN, SKI, ATF4, CEBPB, RUNX3, TASOR, XRN2, BANP, HHEX, JARID2, SRPK1, NKX2-3, PCF11, CBFA2T3, CASP8AP2, SIX1, NIPBL, PPARG, PRDM11, KLF4, NFYB, PSIP1, CRY1, ZIC2, ATF1, MEN1, MLLT3, CEBPD, CCNT1, VDR, PRDM1, ZBTB44, LEF1, ZMYND11, SOX11, E2F8, ZBTB39, NOTCH3, MDM2, FOXO4, NFE2L3, SMC4, NFE2L2, CHD3, AHR, NR1D1, HSF2, BRPF3, ZKSCAN1, CTBP1, HNF4A, HOXB7, ZEB1, MAP2K1, BRF2, SP1, CUX1, ZNF639, ZMYND8, MEF2C, NSD2, RARA, BRCA1, ASCL1, EOMES, KCMF1, ASXL2, HOXB5, ERCC2, KDM6A, NKX3-1, CREBL2, ZNF281, ATF7, FOXF1, E2F4, NELFA, ZNF3, THAP4, DPPA3, LCORL, ZBTB2, SREBF1, PAX7, ARNT, TET2, NKX6-1, RBL2, NUTM1, EGFR, KAT5, FOSL2, PCGF6, PBX2, SAG, H2AX, CHD1, NCOA4, KDM5C, ZNF395, DUX4, SON, SRF, ZBTB17, NR2F2, SETDB1, MED26, SMN1, CBX7, FXR1, GTF3C5, ELF1, TBXT, SMARCE1, CDKN1B, SMAD3, IGF1, CDK6, JMJD1C, PHF8, HOXB2, HDAC2, SAP30, EHF, LIN9, CBX3, INTS13, GTF2I, BCL10, RYBP, MXI1, TEAD4, ISL2, WWTR1, DNMT1, MYC, ZNF76, HAND2, HOXA4, FOS, ZNF750, ZFX, OGT, GLYR1, FOXP3, MRE11, MTA3, ELL2, HDAC3, CDK12, SMAD1, TEAD1, E2F1, FOXJ2, RNF2, ATF2, RPA1, EVX1, AGO1, MED1, SMARCA1, ARID1A, HOXA5, NR2E3, HSF1, HJURP, POU2F1, LMO3, LMNB1, KDM5D, AFF4, ZBTB10, SATB1, MEOX2, RB1, ZNF84, CHAT, TAL1, TCF12, ZBTB4, SMARCA5, FOXH1, HMGN3, ERG, TRIM24, NFE2L1, FLI1, E2F7, ZNF217, LARP7, H1-4, ZNF266, FOXK1, SIX2, XBP1, PAF1, IKZF1, CDK2, TDRD3, PROX1, SOX2, DDX5, PRDM14, DR1, ARID5B, MAZ, NR2F6, CBFA2T2, BATF3
